Gene lists read by software from the paper's tables and supplementary files (Rummagene). Names were converted to human gene symbols, whatever the organism studied; row order is not kept.

Genes (79): SOX17, NEDD9, CDKN1B, MPHOSPH8, CNTN4, CBX8, FAT1, KDM2A, BRCA1, SMYD3, BCL2L1, KAT6B, CCSER1, PAX8, EGFR, MDM2, ERBB2, CSMD1, CDKN2A, FOXK2, G6PD, IGF1R, NSD1, BPTF, DMD, INTS4, E2F3, PPP2R2A, IMMP2L, LRP1B, RB1, MACROD2, AKT1, FGFR3, IKZF2, NF1, ZNF132, SOX2, PTEN, MYC, RBFOX1, NEGR1, MDM4, PHF12, ZMYND11, KAT6A, NKX2-1, TERT, KDM5A, MYCL, KMT2C, PDE4D, BRD4, PHF3, PRKN, CDK4, CCNE1, NFE2L2, KRAS, ARID1A, STK11, FHIT, NSD3, PDGFRA, WWOX, MCL1, RAD51B, CDK6, BDH1, SMAD4, AGBL4, PTTG1IP, ANKS1B, CCND1, TUBD1, PTPRD, PRKG1, EHF, ZNF217
Column: NIHMS517488-supplement-6.xlsx-Peak_IDs-peak_name
Caption: Supplementary Fig. 4a–b; Methods. We performed the analysis in two ways: evaluating all SCNAs (**Supplementary Table 4**)

Genes (67): ZMYND11, ARID1A, INTS4, SOX2, SMAD4, IGF1R, CCND1, CDKN2A, KDM5A, CDK6, MYCL, PAX8, E2F3, RB1, CSMD1, PTEN, ERBB2, G6PD, BCL2L1, CCSER1, BRCA1, ZNF132, EHF, KRAS, MCL1, MYC, KDM2A, CDK4, AKT1, CDKN1B, NF1, MDM4, PDGFRA, WWOX, FGFR3, NKX2-1, BDH1, ZNF217, TUBD1, CNTN4, IMMP2L, PDE4D, NEDD9, BPTF, PRKG1, NSD1, BRD4, SOX17, RAD51B, TERT, CCNE1, NFE2L2, NSD3, KAT6B, RBFOX1, FAT1, CBX8, EGFR, PHF3, PHF12, PPP2R2A, PTPRD, MPHOSPH8, PRKN, ANKS1B, KAT6A, MDM2
Column: NIHMS517488-supplement-6.xlsx-Anti_correlations_all_SCNAs-peak1_1
Caption: Supplementary Fig. 4a–b; Methods. We performed the analysis in two ways: evaluating all SCNAs (**Supplementary Table 4**)

Genes (59): TUBD1, LRP1B, CDK4, CCND1, IKZF2, INTS4, PDE4D, CDKN2A, RBFOX1, ZNF132, CCSER1, SMAD4, BDH1, NSD3, PRKN, TERT, BRCA1, FOXK2, IMMP2L, DMD, STK11, EGFR, KDM5A, ZMYND11, MACROD2, KAT6B, ZNF217, ERBB2, PTTG1IP, ARID1A, KRAS, CNTN4, AGBL4, PTPRD, G6PD, CCNE1, EHF, ANKS1B, PHF12, WWOX, MDM2, PRKG1, RB1, SMYD3, NEGR1, RAD51B, FAT1, CBX8, BRD4, PTEN, CDKN1B, IGF1R, FHIT, PDGFRA, BCL2L1, BPTF, MPHOSPH8, NF1, KDM2A
Column: NIHMS517488-supplement-6.xlsx-Anti_correlations_all_SCNAs-peak2_1
Caption: Supplementary Fig. 4a–b; Methods. We performed the analysis in two ways: evaluating all SCNAs (**Supplementary Table 4**)

Genes (32): MDM2, CDKN2A, NKX2-1, MYCL, KAT6A, TUBD1, KDM5A, CDK4, BPTF, BDH1, CCND1, NFE2L2, EGFR, MCL1, PAX8, MDM4, NSD3, MYC, BRD4, PDGFRA, PRKN, CCNE1, KDM2A, IGF1R, SOX2, CSMD1, INTS4, E2F3, KAT6B, NEDD9, CDK6, PPP2R2A
Column: NIHMS517488-supplement-6.xlsx-Anti_correlations_high_level-peak1_1
Caption: Supplementary Fig. 4a–b; Methods. We performed the analysis in two ways: evaluating all SCNAs (**Supplementary Table 4**)

Genes (35): INTS4, PTEN, KDM5A, CCND1, BCL2L1, MDM2, EGFR, BRCA1, NSD3, KRAS, CDKN2A, WWOX, CDK4, FOXK2, RB1, IGF1R, MPHOSPH8, SOX2, G6PD, BRD4, MYC, RBFOX1, BPTF, STK11, ZNF217, CCNE1, FAT1, RAD51B, KDM2A, CBX8, BDH1, PTPRD, PRKG1, ERBB2, TUBD1
Column: NIHMS517488-supplement-6.xlsx-Anti_correlations_high_level-peak2_1
Caption: Supplementary Fig. 4a–b; Methods. We performed the analysis in two ways: evaluating all SCNAs (**Supplementary Table 4**)

Genes (18): NEGR1, PTEN, BDH1, FHIT, NKX2-1, CCND1, MCL1, MYC, FAT1, SOX2, FGFR3, PHF3, KAT6A, KDM5A, NFE2L2, PAX8, EGFR, PDGFRA
Column: NIHMS517488-supplement-6.xlsx-Correlations_all_SCNAs-Unnamed_4
Caption: Supplementary Fig. 4a–b; Methods. We performed the analysis in two ways: evaluating all SCNAs (**Supplementary Table 4**)

Genes (18): ANKS1B, PRKG1, CDKN2A, PDE4D, NKX2-1, CDK4, BDH1, CSMD1, EGFR, PHF3, KAT6A, PDGFRA, PPP2R2A, MYC, SOX2, BCL2L1, EHF, LRP1B
Column: NIHMS517488-supplement-6.xlsx-Correlations_all_SCNAs-Unnamed_5
Caption: Supplementary Fig. 4a–b; Methods. We performed the analysis in two ways: evaluating all SCNAs (**Supplementary Table 4**)

Genes (9): MYC, MAP3K1, ATM, CDKN2A, PIK3CA, DMD, CTCF, NF1, PTEN
Column: NIHMS517488-supplement-6.xlsx-Anticorrelates_with_WGD-Amplifications
Caption: Supplementary Fig. 4a–b; Methods. We performed the analysis in two ways: evaluating all SCNAs (**Supplementary Table 4**)

Genes (5): PPP2R1A, CCNE1, TP53, CSMD1, PPP2R2A
Column: NIHMS517488-supplement-6.xlsx-Correlates_with_WGD-Amplifications
Caption: Supplementary Fig. 4a–b; Methods. We performed the analysis in two ways: evaluating all SCNAs (**Supplementary Table 4**)

Genes (82): MYC, CBX8, E2F3, ERBB2, WWOX, NEDD9, CDKN2A, COX18, RAD51B, BCL2L1, AKT1, DMD, CSMD1, ARID1A, PDGFRA, G6PD, BPTF, KDM2A, NSD1, MDM4, CDK4, ZMYND11, RBFOX1, STK11, KMT2C, EHF, PAX8, CDKN1B, MYCL, SOX2, PDE4D, BRCA1, NSD3, KRAS, FHIT, LRP1B, PHF3, CNTN4, KDM5A, MACROD2, SMYD3, PRKG1, PHF12, FGFR3, PARP10, IMMP2L, PTTG1IP, IKZF2, NKX2-1, MDM2, PPP2R2A, CCSER1, PTPRD, EGFR, RB1, MCL1, CCND1, CDK6, IGF1R, TUBD1, PAF1, FOXK2, SOX17, PTEN, CCNE1, KAT6A, SMAD4, NEGR1, INTS4, FAT1, BRD4, TERT, MPHOSPH8, BDH1, ZNF132, KAT6B, AGBL4, PRKN, ZNF217, NF1, NFE2L2, ANKS1B
Column: NIHMS517488-supplement-4.xlsx-amp_peak_info_130818_txt-Supplementary_Table_2_Pan-cancer_regions_of_significant_SCNA
Caption: regions in a unified “Pan-Cancer” analysis across all lineages (Fig 3a, Supplementary Fig. 2e, **Supplementary Table 2**)

Genes (5): GOLPH3L, HORMAD1, ADAMTSL4, MCL1, ENSA
Column: NIHMS517488-supplement-5.xlsx-amp_genes_All_cancer-1q21_3
Caption: to 95 in endometrial cancer; 42% were amplification peaks and 58% were deletion peaks; **Supplementary Table 3**

Genes (68): OR2M2, OR2T29, OR1C1, OR2M5, ZNF670, TRIM58, OR2M3, OR2W3, OR2C3, AHCTF1, OR2L2, OR2L8, OR2M4, OR2T12, COX20, OR2T35, ZBTB18, CEP170, OR2T11, SPMIP3, OR2L13, OR2T6, SH3BP5L, SCCPDH, OR14I1, CATSPERE, TFB2M, OR2AK2, ZNF695, OR2T2, OR2G6, OR2G3, OR2T10, OR2L3, ZNF692, OR2T1, OR2T27, OR2T5, OR2T34, HNRNPU, OR2T33, OR14C36, OR11L1, OR6F1, ZNF496, OR14A16, KIF26B, OR2T4, OR2T3, OR2B11, OR13G1, ZNF124, DRC8, AKT3, VN1R5, SDCCAG8, ADSS2, CNST, OR2G2, ZNF672, PGBD2, DESI2, OR2T8, SMYD3, OR2M7, NLRP3, ZNF669, GCSAML
Column: NIHMS517488-supplement-5.xlsx-amp_genes_All_cancer-1q44
Caption: to 95 in endometrial cancer; 42% were amplification peaks and 58% were deletion peaks; **Supplementary Table 3**

Genes (8): KDM5A, NINJ2, CCDC77, WNK1, IQSEC3, SLC6A13, SLC6A12, B4GALNT3
Column: NIHMS517488-supplement-5.xlsx-amp_genes_All_cancer-12p13_33
Caption: to 95 in endometrial cancer; 42% were amplification peaks and 58% were deletion peaks; **Supplementary Table 3**

Genes (7): MEF2A, SYNM, TTC23, LRRC28, LYSMD4, IGF1R, PGPEP1L
Column: NIHMS517488-supplement-5.xlsx-amp_genes_All_cancer-15q26_3
Caption: to 95 in endometrial cancer; 42% were amplification peaks and 58% were deletion peaks; **Supplementary Table 3**

Genes (14): GRINA, WDR97, PLEC, GPAA1, MROH1, CYC1, SPATC1, SHARPIN, MAF1, EXOSC4, EPPK1, HGH1, PARP10, OPLAH
Column: NIHMS517488-supplement-5.xlsx-amp_genes_All_cancer-8q24_3; NIHMS517488-supplement-5.xlsx-amp_genes_annotated_pancan12_tx-8q24_3
Caption: to 95 in endometrial cancer; 42% were amplification peaks and 58% were deletion peaks; **Supplementary Table 3**

Genes (12): RPL23A, TRAF4, TLCD1, FAM222B, ERAL1, SEZ6, DHRS13, FLOT2, PROCA1, NEK8, PHF12, RAB34
Column: NIHMS517488-supplement-5.xlsx-amp_genes_All_cancer-17q11_2
Caption: to 95 in endometrial cancer; 42% were amplification peaks and 58% were deletion peaks; **Supplementary Table 3**

Genes (12): LRFN1, IFNL1, PAF1, GMFG, ZFP36, MED29, RPS16, IFNL3, PLEKHG2, IFNL2, SAMD4B, SUPT5H
Column: NIHMS517488-supplement-5.xlsx-amp_genes_All_cancer-19q13_2
Caption: to 95 in endometrial cancer; 42% were amplification peaks and 58% were deletion peaks; **Supplementary Table 3**

Genes (9): DEDD, ARHGAP30, KLHDC9, NECTIN4, F11R, TSTD1, USF1, PFDN2, NIT1
Column: NIHMS517488-supplement-5.xlsx-amp_genes_All_cancer-1q23_3
Caption: to 95 in endometrial cancer; 42% were amplification peaks and 58% were deletion peaks; **Supplementary Table 3**

Genes (6): IRAG2, ETFRF1, DNAI7, BCAT1, LMNTD1, KRAS
Column: NIHMS517488-supplement-5.xlsx-amp_genes_All_cancer-12p12_1
Caption: to 95 in endometrial cancer; 42% were amplification peaks and 58% were deletion peaks; **Supplementary Table 3**

Genes (12): NFKBIA, SLC25A21, NKX2-1, NKX2-8, PSMA6, PRORP, PAX9, PPP2R3C, BRMS1L, INSM2, MBIP, RALGAPA1
Column: NIHMS517488-supplement-5.xlsx-amp_genes_All_cancer-14q13_2
Caption: to 95 in endometrial cancer; 42% were amplification peaks and 58% were deletion peaks; **Supplementary Table 3**

Genes (38): SPACA7, COL4A2, NAXD, RASA3, TEX29, ATP4B, RAB20, LIG4, TFDP1, PCID2, TNFSF13B, F10, GRTP1, CARS2, CHAMP1, IRS2, LAMP1, F7, ANKRD10, CDC16, GAS6, SLC9D1, PROZ, ABHD13, GRK1, TUBGCP3, CUL4A, ING1, MYO16, TMEM255B, ADPRHL1, SOX1, ARHGEF7, ATP11A, MCF2L, COL4A1, UPF3A, DCUN1D2
Column: NIHMS517488-supplement-5.xlsx-amp_genes_All_cancer-13q34
Caption: to 95 in endometrial cancer; 42% were amplification peaks and 58% were deletion peaks; **Supplementary Table 3**

Genes (6): KAT6B, SAMD8, COMTD1, DUSP29, VDAC2, ZNF503
Column: NIHMS517488-supplement-5.xlsx-amp_genes_All_cancer-10q22_2
Caption: to 95 in endometrial cancer; 42% were amplification peaks and 58% were deletion peaks; **Supplementary Table 3**

Genes (21): ZNF346, FGFR4, PDLIM7, PRR7, LMAN2, DBN1, F12, TMED9, DDX41, GRK6, RAB24, FAM193B, DOK3, RGS14, NSD1, PFN3, UIMC1, SLC34A1, MXD3, PRELID1, B4GALT7
Column: NIHMS517488-supplement-5.xlsx-amp_genes_All_cancer-5q35_3
Caption: to 95 in endometrial cancer; 42% were amplification peaks and 58% were deletion peaks; **Supplementary Table 3**

Genes (7): GBA2, CCDC107, CA9, TPM2, TLN1, CREB3, ARHGEF39
Column: NIHMS517488-supplement-5.xlsx-amp_genes_All_cancer-9p13_3; NIHMS517488-supplement-5.xlsx-amp_genes_annotated_pancan12_tx-9p13_3
Caption: to 95 in endometrial cancer; 42% were amplification peaks and 58% were deletion peaks; **Supplementary Table 3**

Genes (7): COX18, AFM, CXCL8, RASSF6, AFP, ANKRD17, ALB
Column: NIHMS517488-supplement-5.xlsx-amp_genes_All_cancer-4q13_3; NIHMS517488-supplement-5.xlsx-amp_genes_annotated_pancan12_tx-4q13_3
Caption: to 95 in endometrial cancer; 42% were amplification peaks and 58% were deletion peaks; **Supplementary Table 3**

Genes (19): INSIG1, EN2, PAXIP1, DYNC2I1, NCAPG2, RNF32, CNPY1, DPP6, LMBR1, PTPRN2, NOM1, RBM33, HTR5A, UBE3C, SHH, ESYT2, VIPR2, DNAJB6, MNX1
Column: NIHMS517488-supplement-5.xlsx-amp_genes_All_cancer-7q36_3
Caption: to 95 in endometrial cancer; 42% were amplification peaks and 58% were deletion peaks; **Supplementary Table 3**

Genes (6): SIVA1, ZBTB42, INF2, CEP170B, AKT1, ADSS1
Column: NIHMS517488-supplement-5.xlsx-amp_genes_All_cancer-14q32_33
Caption: to 95 in endometrial cancer; 42% were amplification peaks and 58% were deletion peaks; **Supplementary Table 3**

Genes (65): YIPF3, SRF, LRRC73, ABCC10, GNMT, TRERF1, CAPN11, TOMM6, BICRAL, UBR2, POLR1C, KLHDC3, HSP90AB1, CUL9, POLH, MAD2L1BP, SLC29A1, DNPH1, AARS2, TMEM63B, CUL7, BYSL, GUCA1B, RPL7L1, TTBK1, MDFI, PPP2R5D, PTCRA, MRPS18A, MRPL2, MED20, VEGFA, NFKBIE, RRP36, USP49, FRS3, TFEB, DLK2, TJAP1, FOXP4, XPO5, GTPBP2, PRPH2, TAF8, DRC5, KLC4, TMEM151B, C6orf132, MEA1, CRIP3, MRPL14, RSPH9, PRICKLE4, MRPS10, SLC22A7, TBCC, GUCA1A, PTK7, CCND3, PEX6, ZNF318, PEX39, CNPY3, PGC, SLC35B2
Column: NIHMS517488-supplement-5.xlsx-amp_genes_All_cancer-6p21_1
Caption: to 95 in endometrial cancer; 42% were amplification peaks and 58% were deletion peaks; **Supplementary Table 3**

Genes (123): ZSCAN5A, ZNF132, ZNF773, ZNF329, IL11, NLRP13, COX6B2, ZBTB45, ZNF460, ZNF134, PTPRH, ZSCAN18, C19orf18, GP6, ZNF264, ZSCAN5B, ZSCAN22, TNNT1, CCDC106, MZF1, ZNF784, ZFP28, AURKC, ZNF551, SYT5, UBE2S, EPS8L1, A1BG, ZNF324B, ISOC2, RDH13, HSPBP1, ZNF749, ZNF835, ZNF524, GALP, PPP1R12C, ZNF497, SSC5D, ZNF586, SLC27A5, KMT5C, ZNF552, ZNF550, ZNF606, DNAAF3, NLRP8, ZNF418, NLRP5, GARIN5B, ZNF324, ZNF544, ZNF17, ZNF583, TRIM28, SHISA7, ZNF548, ZNF628, USP29, ZNF470, ZNF446, ZNF154, DUXA, PPP6R1, ZNF837, UBE2M, ZIM2, ZNF772, ZNF530, ZIM3, CHMP2A, SBK2, NAT14, TMEM150B, ZNF580, ZNF865, ZNF587, ZNF417, TMEM190, ZNF71, ZNF814, ZNF582, SBK3, ZNF304, NLRP4, ZNF671, ZNF587B, ZNF787, RPL28, ZNF256, ZNF471, ZSCAN1, ZNF135, RPS5, NLRP9, TNNI3, FIZ1, ZSCAN4, ZNF444, TMEM238, ZNF543, ZNF776, VN1R1, BRSK1, TMEM86B, RFPL4A, ZNF584, ZIK1, ZNF549, ZNF805, ZNF419, ZNF211, EPN1, ZNF8, ZNF579, PEG3, NLRP11, ZNF667, ZNF416, ZNF274, U2AF2, ZNF581, ZNF547
Column: NIHMS517488-supplement-5.xlsx-amp_genes_All_cancer-19q13_42
Caption: to 95 in endometrial cancer; 42% were amplification peaks and 58% were deletion peaks; **Supplementary Table 3**

Genes (8): C17orf58, AMZ2, BPTF, PITPNC1, SLC16A6, ARSG, KPNA2, NOL11
Column: NIHMS517488-supplement-5.xlsx-amp_genes_All_cancer-17q24_2
Caption: to 95 in endometrial cancer; 42% were amplification peaks and 58% were deletion peaks; **Supplementary Table 3**

Genes (11): ICAM4, ICAM5, ICAM1, ICAM3, S1PR2, MRPL4, RAVER1, FDX2, DNMT1, ZGLP1, TYK2
Column: NIHMS517488-supplement-5.xlsx-amp_genes_All_cancer-19p13_2; NIHMS517488-supplement-5.xlsx-amp_genes_annotated_pancan12_tx-19p13_2
Caption: to 95 in endometrial cancer; 42% were amplification peaks and 58% were deletion peaks; **Supplementary Table 3**

Genes (6): ZNF704, MRPS28, STMN2, HEY1, TPD52, ZBTB10
Column: NIHMS517488-supplement-5.xlsx-amp_genes_All_cancer-8q21_13; NIHMS517488-supplement-5.xlsx-amp_genes_annotated_pancan12_tx-8q21_13
Caption: to 95 in endometrial cancer; 42% were amplification peaks and 58% were deletion peaks; **Supplementary Table 3**

Genes (17): USP34, TMEM17, PUS10, XPO1, PAPOLG, EHBP1, FAM161A, BCL11A, PEX13, WDPCP, DEMA1, SANBR, B3GNT2, OTX1, COMMD1, REL, CCT4
Column: NIHMS517488-supplement-5.xlsx-amp_genes_All_cancer-2p15
Caption: to 95 in endometrial cancer; 42% were amplification peaks and 58% were deletion peaks; **Supplementary Table 3**

Genes (52): OR4K5, OR11H6, RNASE9, NDRG2, RNASE1, RNASE2, OR4K14, TTC5, RNASE12, OR4M1, OR4K1, KLHL33, OR4N5, OR11G2, OSGEP, ANG, ZNF219, POTEM, EDDM3A, APEX1, PIP4P1, OR4K17, OR6S1, TPPP2, PARP2, OR11H4, RNASE6, SLC39A2, TMEM253, RNASE7, RNASE13, OR4N2, OR5AU1, PNP, RNASE4, RNASE8, POTEG, RNASE3, OR4K15, CCNB1IP1, RNASE11, OR4K13, EDDM3B, OR4K2, TEP1, ARHGEF40, METTL17, OR11H12, RNASE10, OR4Q3, OR11H2, OR4L1
Column: NIHMS517488-supplement-5.xlsx-amp_genes_All_cancer-14q11_2; NIHMS517488-supplement-5.xlsx-amp_genes_annotated_pancan12_tx-14q11_2
Caption: to 95 in endometrial cancer; 42% were amplification peaks and 58% were deletion peaks; **Supplementary Table 3**

Genes (51): CAPSL, CCDC152, UGT3A1, CPLANE1, RPL37, PTGER4, NUP155, MROH2B, LIFR, WDR70, EGFLAM, PARP8, SPEF2, C5orf34, GDNF, UGT3A2, SKP2, MRPS30, NIPBL, NIM1K, HCN1, RANBP3L, PAIP1, CCL28, CARD6, OXCT1, ZBTB35, PLCXD3, GHR, RICTOR, TTC33, FGF10, SELENOP, TMEM267, ANXA2R, IL7R, NADK2, HMGCS1, SLC1A3, LMBRD2, NNT, RIMOC1, DAB2, FYB1, PRKAA1, C7, FBXO4, EMB, C9, C6, OSMR
Column: NIHMS517488-supplement-5.xlsx-amp_genes_All_cancer-5p13_1
Caption: to 95 in endometrial cancer; 42% were amplification peaks and 58% were deletion peaks; **Supplementary Table 3**

Genes (18): UCN3, AKR1C8, TUBAL3, TASOR2, GDI2, AKR1C4, NET1, IL2RA, FBH1, IL15RA, ASB13, CALML5, CALML3, AKR1C2, ANKRD16, AKR1C3, AKR1C1, AKR1E2
Column: NIHMS517488-supplement-5.xlsx-amp_genes_All_cancer-10p15_1; NIHMS517488-supplement-5.xlsx-amp_genes_annotated_pancan12_tx-10p15_1
Caption: to 95 in endometrial cancer; 42% were amplification peaks and 58% were deletion peaks; **Supplementary Table 3**

Genes (69): C22orf39, IGLL5, USP18, PPIL2, CCDC116, CLTCL1, BCR, SDF2L1, MAPK1, TMEM191B, TSSK2, TRMT2A, UFD1, UBE2L3, KLHL22, TXNRD2, COMT, GGTLC2, DGCR8, AIFM3, RSPH14, PI4KA, RIMBP3B, SNAP29, TMEM191C, SERPIND1, HIC2, RIMBP3, RTL10, RTN4R, TOP3B, RIMBP3C, DGCR2, YPEL1, ESS2, GP1BB, SLC25A1, ZNF280A, GNAZ, ZNF74, GNB1L, PPM1F, LZTR1, MRPL40, TUBA8, SLC7A4, RAB36, ARVCF, CLDN5, MED15, DCAF5, PRODH, DGCR6L, TANGO2, THAP7, VPREB1, PRAME, YDJC, CRKL, HIRA, RANBP1, SCARF2, GSC2, DGCR6, CDC45, ZNF280B, ZDHHC8, P2RX6, TBX1
Column: NIHMS517488-supplement-5.xlsx-amp_genes_All_cancer-22q11_21
Caption: to 95 in endometrial cancer; 42% were amplification peaks and 58% were deletion peaks; **Supplementary Table 3**

Genes (38): PDCD1LG2, INSL6, PUM3, CD274, JAK2, IL33, CDC37L1, RFX3, KDM4C, PLPP6, VLDLR, DOCK8, PLGRKT, RLN1, KANK1, DMRT2, RIC1, AK3, RANBP6, DMRT3, DMRT1, UHRF2, GLIS3, INSL4, ZNG1A, RLN2, WASHC1, SMARCA2, GLDC, FOXD4, RCL1, TPD52L3, BRD10, MLANA, SLC1A1, ERMP1, SPATA6L, KCNV2
Column: NIHMS517488-supplement-5.xlsx-amp_genes_All_cancer-9p24_2
Caption: to 95 in endometrial cancer; 42% were amplification peaks and 58% were deletion peaks; **Supplementary Table 3**

Genes (6): GPX4, CBARP, SBNO2, MIDN, STK11, ATP5F1D
Column: NIHMS517488-supplement-5.xlsx-del_genes_All_cancer-19p13_3
Caption: to 95 in endometrial cancer; 42% were amplification peaks and 58% were deletion peaks; **Supplementary Table 3**

Genes (8): UTS2, RERE, PARK7, TNFRSF9, ERRFI1, PER3, VAMP3, SLC45A1
Column: NIHMS517488-supplement-5.xlsx-del_genes_All_cancer-1p36_23
Caption: to 95 in endometrial cancer; 42% were amplification peaks and 58% were deletion peaks; **Supplementary Table 3**

Genes (23): MAB21L4, AGXT, ANO7, GPR35, PDCD1, STK25, ATG4B, KIF1A, HDLBP, SNED1, AQP12A, MTERF4, PASK, D2HGDH, FARP2, ING5, THAP4, DTYMK, GAL3ST2, BOK, PPP1R7, NEU4, AQP12B
Column: NIHMS517488-supplement-5.xlsx-del_genes_All_cancer-2q37_3
Caption: to 95 in endometrial cancer; 42% were amplification peaks and 58% were deletion peaks; **Supplementary Table 3**

Genes (36): MAPK11, PPP6R2, CIMAP1B, MIOX, MAPK12, TUBGCP6, TRABD, SBF1, KLHDC7B, MLC1, CPT1B, SELENOO, DENND6B, PIM3, RABL2B, LMF2, BRD1, HDAC10, PLXNB2, SYCE3, NCAPH2, IL17REL, CHKB, PANX2, ARSA, SCO2, TYMP, ALG12, MAPK8IP2, ZBED4, ACR, CRELD2, TAFA5, SHANK3, MOV10L1, ADM2
Column: NIHMS517488-supplement-5.xlsx-del_genes_All_cancer-22q13_32
Caption: to 95 in endometrial cancer; 42% were amplification peaks and 58% were deletion peaks; **Supplementary Table 3**

Genes (29): LRRC56, IFITM2, SCT, PHRF1, ANO9, B4GALNT4, NLRP6, SCGB1C1, DRD4, IFITM5, RIC8A, PSMD13, IFITM3, RASSF7, SIGIRR, CIMAP1A, TMEM80, DEAF1, BET1L, LMNTD2, IRF7, PTDSS2, IFITM1, PGGHG, HRAS, CDHR5, SIRT3, PKP3, RNH1
Column: NIHMS517488-supplement-5.xlsx-del_genes_All_cancer-11p15_5
Caption: to 95 in endometrial cancer; 42% were amplification peaks and 58% were deletion peaks; **Supplementary Table 3**

Genes (11): RBFA, PARD6G, SLC66A2, NFATC1, KCNG2, ATP9B, ADNP2, HSBP1L1, CTDP1, TXNL4A, SALL3
Column: NIHMS517488-supplement-5.xlsx-del_genes_All_cancer-18q23; NIHMS517488-supplement-5.xlsx-del_genes_annotated_BRCA_txt-18q23; NIHMS517488-supplement-5.xlsx-del_genes_annotated_LUSC_txt-18q23
Caption: to 95 in endometrial cancer; 42% were amplification peaks and 58% were deletion peaks; **Supplementary Table 3**

Genes (10): GLB1L2, VPS26B, ACAD8, SPATA19, GLB1L3, IGSF9B, NCAPD3, B3GAT1, JAM3, THYN1
Column: NIHMS517488-supplement-5.xlsx-del_genes_All_cancer-11q25; NIHMS517488-supplement-5.xlsx-del_genes_annotated_BLCA_txt-11q25; NIHMS517488-supplement-5.xlsx-del_genes_annotated_BRCA_txt-11q25; NIHMS517488-supplement-5.xlsx-del_genes_annotated_LUSC_txt-11q25
Caption: to 95 in endometrial cancer; 42% were amplification peaks and 58% were deletion peaks; **Supplementary Table 3**

Genes (86): CEPT1, WNT2B, RHOC, CSDE1, NGF, LAMTOR5, KCND3, ATP1A1, LRIF1, HIPK1, SYT6, KCNA3, PTGFRN, GSTM5, CIMAP3, PHTF1, VANGL1, OLFML3, RAP1A, RSBN1, CAPZA1, ST7L, AMIGO1, TSHB, DDX20, MOV10, UBL4B, DRAM2, AHCYL1, CD53, DENND2D, BCL2L15, SLC16A1, ALX3, GSTM3, NHLH2, IGSF3, TTF2, DENND2C, GSTM4, STRIP1, GNAI3, CD101, PTPN22, SLC6A17, MAGI3, TSPAN2, KCNC4, RBM15, INKA2, SIKE1, CSF1, EPS8L3, CASQ2, GSTM1, GPR61, GSTM2, MAB21L3, OVGP1, KCNA10, LRIG2, CD58, CD2, ADORA3, WDR77, SLC22A15, PPM1J, GNAT2, SYCP1, AP4B1, SLC16A4, TRIM45, TRIM33, CHI3L2, KCNA2, AMPD1, C1orf162, PROK1, CTTNBP2NL, DCLRE1B, NRAS, BCAS2, ATP5PB, AMPD2, CHIA, TAFA3
Column: NIHMS517488-supplement-5.xlsx-del_genes_All_cancer-1p13_2
Caption: to 95 in endometrial cancer; 42% were amplification peaks and 58% were deletion peaks; **Supplementary Table 3**

Genes (14): GPER1, ZFAND2A, GPR146, GET4, PRKAR1B, CHLSN, SUN1, FAM20C, DNAAF5, PDGFA, UNCX, CYP2W1, ADAP1, COX19
Column: NIHMS517488-supplement-5.xlsx-del_genes_All_cancer-7p22_3; NIHMS517488-supplement-5.xlsx-del_genes_annotated_BRCA_txt-7p22_3; NIHMS517488-supplement-5.xlsx-del_genes_annotated_UCEC_txt-7p22_3
Caption: to 95 in endometrial cancer; 42% were amplification peaks and 58% were deletion peaks; **Supplementary Table 3**

Genes (19): A1BG, ZNF497, SLC27A5, ZNF324, ZNF132, ZBTB45, CHMP2A, ZNF324B, ZNF274, ZNF8, ZNF544, ZNF837, ZSCAN22, MZF1, TRIM28, ZNF584, UBE2M, ZNF446, RPS5
Column: NIHMS517488-supplement-5.xlsx-del_genes_All_cancer-19q13_43
Caption: to 95 in endometrial cancer; 42% were amplification peaks and 58% were deletion peaks; **Supplementary Table 3**

Genes (121): APC, LYSMD3, ACOT12, ENC1, CERT1, SLF1, RASGRF2, MSH3, JMY, FAM169A, FAM151B, FAM81B, CKMT2, NREP, NR2F1, HEXB, FER, ADGRV1, REEP5, ZBED3, LHFPL2, HAPLN1, GLRX, TSLP, MEF2C, SKIC3, SPATA9, F2R, OTP, ARB2A, WDR41, PJA2, ZCCHC9, EDIL3, DMGDH, MTX3, CAST, SLC25A46, ANKRD34B, POLK, PDE8B, TENT2, F2RL2, MBLAC2, POLR3G, MCTP1, CCNH, SPZ1, TSSK1B, SERINC5, RFESD, CRHBP, BHMT2, GIN1, RIOK2, NSA2, GCNT4, RHOBTB3, PAM, SLCO4C1, LNPEP, RGMB, KIAA0825, TMEM167A, ARSB, TMEM232, ERAP1, ELL2, STARD4, BHMT, RPS23, TBCA, AGGF1, HMGCR, CAMK4, ANKRD31, F2RL1, DCP2, IQGAP2, SCAMP1, SRP19, SV2C, FBXL17, XRCC4, FAM174A, CMYA5, ZFYVE16, MAN2A1, S100Z, LIX1, EPB41L4A, CETN3, KCNN2, MCC, THBS4, SSBP2, EFNA5, TMEM161B, PPIP5K2, YTHDC2, POU5F2, ATG10, VCAN, COX7C, HOMER1, ARSK, ST8SIA4, CHD1, ERAP2, ARRDC3, WDR36, DHFR, SLCO6A1, PCSK1, GFM2, GPR150, NUDT12, RASA1, MACIR, AP3B1, POC5
Column: NIHMS517488-supplement-5.xlsx-del_genes_All_cancer-5q15
Caption: to 95 in endometrial cancer; 42% were amplification peaks and 58% were deletion peaks; **Supplementary Table 3**

Genes (7): BBC3, ZC3H4, TMEM160, AP2S1, SAE1, NPAS1, ARHGAP35
Column: NIHMS517488-supplement-5.xlsx-del_genes_All_cancer-19q13_32
Caption: to 95 in endometrial cancer; 42% were amplification peaks and 58% were deletion peaks; **Supplementary Table 3**

Genes (22): PGAM5, P2RX2, ZNF605, ZNF26, EP400, DDX51, FBRSL1, ZNF268, MMP17, PUS1, PXMP2, GALNT9, NOC4L, SFSWAP, ZNF140, GOLGA3, CHFR, ANKLE2, POLE, ZNF84, ULK1, ZNF10
Column: NIHMS517488-supplement-5.xlsx-del_genes_All_cancer-12q24_33; NIHMS517488-supplement-5.xlsx-del_genes_annotated_LUAD_txt-12q24_33; NIHMS517488-supplement-5.xlsx-del_genes_annotated_OV_txt-12q24_33
Caption: to 95 in endometrial cancer; 42% were amplification peaks and 58% were deletion peaks; **Supplementary Table 3**

Genes (117): TRAF3IP2, CD164, COQ3, POPDC1, MCHR2, SRSF12, FYN, FAM229B, CEP57L1, SNX3, ZUP1, FAXC, TSPYL1, BACH2, RRAGD, HACE1, DSE, FBXL4, CALHM6, AFG1L, LYRM2, PNISR, NT5DC1, NR2E1, LAMA4, ZNF292, PRDM13, CDC40, MMS22L, SMPD2, RWDD1, POU3F2, CCN6, MAP3K7, PRDM1, FHL5, PM20D2, UBE2J1, FUT9, SOBP, METTL24, KPNA5, GABRR1, ANKRD6, C6orf163, PDSS2, AMD1, REV3L, HS3ST5, GABRR2, SLC16A10, SLC35A1, WASF1, MDN1, TRAPPC3L, CDK19, GTF3C6, PPIL6, CASP8AP2, ZBTB24, MTRES1, SMIM8, RSPH4A, PREP, GPR63, CGA, AKIRIN2, ORC3, MICAL1, TSPYL4, RNGTT, SLC60A2, MARCKS, SLC22A16, RARS2, ASCC3, FRK, RPF2, MANEA, NDUFAF4, POPDC3, ATG5, CNR1, RFPL4B, QRSL1, ARMC2, FOXO3, GRIK2, USP45, SIM1, SCML4, DDO, SEC63, CALHM4, FIG4, OSTM1, HTR1E, PNRC1, GJB7, LIN28B, TUBE1, KLHL32, RTN4IP1, SESN1, HDAC2, UFL1, CALHM5, GPR6, GJA10, CCNC, COL10A1, SPACA1, EPHA7, CFAP206, BEND3, SYNCRIP, AK9
Column: NIHMS517488-supplement-5.xlsx-del_genes_All_cancer-6q21
Caption: to 95 in endometrial cancer; 42% were amplification peaks and 58% were deletion peaks; **Supplementary Table 3**

Genes (74): NXPE2, TTC12, ELMOD1, APOA4, BTG4, HTR3B, C11orf52, HOATZ, ALG9, LAYN, POGLUT3, POU2AF2, PTS, DRD2, PLET1, HTR3A, MSANTD4, C11orf87, ARHGAP20, CADM1, USP28, C11orf71, TMPRSS5, NXPE4, PPP2R1B, EXPH5, ACAT1, SLN, NKAPD1, CLDN25, DDX10, DLAT, SDHD, REXO2, APOA5, CRYAB, BUD13, ZW10, CWF19L2, NCAM1, IL18, ANKK1, APOC3, ZBTB16, ZPR1, ZC3H12C, ALKBH8, FDXACB1, SIK2, AASDHPPT, FDX1, RBM7, TIMM8B, CFAP68, GUCY1A2, NPAT, TEX12, POU2AF3, NNMT, POU2AF1, KBTBD3, HSPB2, SIK3, ATM, NXPE1, C11orf65, RDX, PIH1D2, CUL5, APOA1, BCO2, SLC35F2, RAB39A, DIXDC1
Column: NIHMS517488-supplement-5.xlsx-del_genes_All_cancer-11q23_1
Caption: to 95 in endometrial cancer; 42% were amplification peaks and 58% were deletion peaks; **Supplementary Table 3**

Genes (68): RPL7A, CARD9, INPP5E, PAEP, EGFL7, WDR5, KCNT1, NACC2, ABO, GPSM1, UBAC1, SEC16A, GBGT1, LHX3, MED22, BRD3OS, DIPK1B, OLFM1, SARDH, TMEM250, GTF3C4, CEL, LCN1, GTF3C5, LCN6, BRD3, SURF6, ADAMTS13, PPP1R26, ENTR1, SLC2A6, DDX31, SURF4, STKLD1, OBP2A, CACFD1, SPACA9, COL5A1, BARHL1, DNLZ, QSOX2, NOTCH1, SOHLH1, SURF2, LCN9, RXRA, AGPAT2, FCN1, ADAMTSL2, REXO4, CAMSAP1, RALGDS, VAV2, GLT6D1, PMPCA, FCN2, AK8, MRPS2, SNAPC4, FAM163B, OBP2B, PIERCE1, LCN10, GFI1B, TSC1, SURF1, MYMK, DBH
Column: NIHMS517488-supplement-5.xlsx-del_genes_All_cancer-9q34_3
Caption: to 95 in endometrial cancer; 42% were amplification peaks and 58% were deletion peaks; **Supplementary Table 3**

Genes (144): NYNRIN, STXBP6, CEBPE, RNASE12, PSMB5, OR4M1, C14orf93, NFATC4, ANG, OR11H6, THTPA, FOXG1, PNP, AP1G2, RNASE11, TMEM253, LTB4R2, RNASE8, CDH24, OR4N5, EMC9, IL25, C14orf119, GMPR2, TPPP2, ZNF219, APEX1, REC8, BCL2L2-PABPN1, EDDM3B, RABGGTA, METTL3, HAUS4, OR4Q3, NOP9, RNASE13, EFS, JPH4, TM9SF1, RNASE4, LRP10, KHNYN, RIPK3, CMA1, PSME2, RPGRIP1, OR11H12, RNASE1, DCAF11, PABPN1, METTL17, ACIN1, CHD8, OR11H2, OR4K17, POTEM, SLC39A2, CARMIL3, GZMH, AJUBA, CMTM5, MRPL52, POTEG, PSMB11, SALL2, PIP4P1, RBM23, OSGEP, OR4K1, MDP1, OR11G2, LTB4R, OR6S1, MMP14, BCL2L2, RNASE9, DHRS4, ADCY4, OR10G2, DAD1, TTC5, MYH7, CIDEB, EDDM3A, NRL, RNASE2, IPO4, OR4E2, SLC22A17, CPNE6, SUPT16H, REM2, ARHGEF40, MYH6, TINF2, NEDD8, NOVA1, OR10G3, RNF31, RNASE6, OR4K13, RNASE3, PSME1, PRMT5, DHRS2, CHMP4A, PPP1R3E, PCK2, RNASE10, TOX4, OR5AU1, OR4N2, HNRNPC, FITM1, ZFHX2, OR4K5, NGDN, NEDD8-MDP1, SDR39U1, CBLN3, OR4K14, TSSK4, OR4K15, KLHL33, TEP1, DHRS1, OR4K2, HOMEZ, OXA1L, OR4L1, CCNB1IP1, NDRG2, CTSG, TGM1, SLC7A7, OR11H4, IRF9, GZMB, RNASE7, DHRS4L2, RAB2B, SLC7A8, ABHD4, PARP2
Column: NIHMS517488-supplement-5.xlsx-del_genes_All_cancer-14q11_2
Caption: to 95 in endometrial cancer; 42% were amplification peaks and 58% were deletion peaks; **Supplementary Table 3**

Genes (63): KCNF1, RSAD2, RNF144A, NT5C1B-RDH14, LRATD1, CYS1, TRAPPC12, TAF1B, RRM2, KCNS3, HPCAL1, NBAS, ACP1, MYT1L, NOL10, FAM110C, MSGN1, KLF11, IAH1, CIMIP5, ITGB1BP1, LPIN1, PDIA6, KIDINS220, SNTG2, OSR1, ALKAL2, ROCK2, PXDN, GEN1, EIPR1, DDX1, ASAP2, MBOAT2, RNASEH1, E2F6, ADAM17, ATP6V1C2, CYRIA, GRHL1, TMEM18, COLEC11, TRIB2, CPSF3, NT5C1B, SMC6, ODC1, SLC66A3, SOX11, NTSR2, TPO, ALLC, RPS7, VSNL1, GREB1, ID2, RDH14, SH3YL1, ADI1, RAD51AP2, MYCN, CMPK2, YWHAQ
Column: NIHMS517488-supplement-5.xlsx-del_genes_All_cancer-2p25_3
Caption: to 95 in endometrial cancer; 42% were amplification peaks and 58% were deletion peaks; **Supplementary Table 3**

Genes (173): FAM153A, GRK6, MXD3, ZFP2, CBY3, KCNMB1, HAVCR2, DOK3, GMCL2, STC2, FAM193B, SQSTM1, ZNF354A, GABRA1, OR4F3, GPRIN1, HNRNPH1, EIF4E1B, CLK4, COL23A1, ATP10B, BOD1, CPEB4, C5orf47, GABRA6, MRNIP, GRM6, RUFY1, CANX, ATP6V0E1, OR2Y1, ITK, NIPAL4, UNC5A, MRPL22, N4BP3, TIMD4, ZBED8, SGCD, TTC1, DUSP1, HAVCR1, FOXI1, SOX30, C5orf58, ZNF354C, TBC1D9B, HNRNPAB, GEMIN5, CYFIP2, CDHR2, ZNF346, NSG2, RACK1, STK10, MSX2, C1QTNF2, PHYKPL, BTNL8, LMAN2, CLTB, CREBRF, RASGEF1C, KCNIP1, PRELID1, RAB24, TRIM41, UBLCP1, NOP16, NSD1, SFXN1, GABRG2, FBXW11, LCP2, PFN3, NPM1, RNF130, CNOT6, LSM11, LARP1, HAND1, TENM2, TMED9, RGS14, CPLX2, PWWP2A, GFPT2, RANBP17, MAML1, FBLL1, UIMC1, IL12B, F12, HIGD2A, CCNJL, FGFR4, HK3, NHP2, SLIT3, PROP1, INSYN2B, BNIP1, ADAM19, ARL10, GABRP, RNF44, BTNL3, PTTG1, NUDCD2, BTNL9, WWC1, FAXDC2, EBF1, FAF2, RPL26L1, SLC34A1, GABRB2, ADAMTS2, FABP6, ERGIC1, TSPAN17, TRIM52, THOC3, C5orf52, ZNF354B, RARS1, OR4F29, MED7, PRR7, ZNF454, PPP1R2B, SCGB3A1, DBN1, B4GALT7, CCNG1, KIF4B, GARIN3, PDLIM7, SH3PXD2B, FGF18, RMND5B, DOCK2, SIMC1, NKX2-5, DRD1, THG1L, PANK3, ZFP62, LTC4S, MGAT1, DDX41, HRH2, MGAT4B, FNDC9, SNCB, EFCAB9, HMMR, MAT2B, TRIM7, MAPK9, ADRA1B, CNOT8, TLX3, NEURL1B, UBTD2, OR2V2, KIAA1191, FLT4, ZNF879, SLU7, SPDL1, CLINT1, RNF145
Column: NIHMS517488-supplement-5.xlsx-del_genes_All_cancer-5q35_3
Caption: to 95 in endometrial cancer; 42% were amplification peaks and 58% were deletion peaks; **Supplementary Table 3**

Genes (9): TMEM121B, XKR3, ADA2, CCT8L2, OR11H1, GAB4, HDHD5, IL17RA, POTEH
Column: NIHMS517488-supplement-5.xlsx-del_genes_All_cancer-22q11_1
Caption: to 95 in endometrial cancer; 42% were amplification peaks and 58% were deletion peaks; **Supplementary Table 3**

Paper: PMC3966983 (part 1 of 12)
